Paper: PMC10776601 (part 24 of 47)
Source: Rummagene, which extracts columns of genes from supplementary tables. Genes are given as human symbols even where the study used another organism, and not in the table's order.

Column: 41598_2024_51427_MOESM2_ESM.xlsx-8_ShScr_TMZ_Jensen_Enrichr-Unnamed_568
Caption: DMSO and shMfn1 TMZ cells, respectively, detected in three replicates per condition (Supplementary Dataset **S1**)  Supplementary Dataset S1
Genes (14): AHCY, ASNS, ATP6V1H, BAX, CAB39, CKAP5, ESD, IPO9, MYH11, RPS7, SLC3A2, TRAPPC3, TUBB3, UAP1L1

Column: 41598_2024_51427_MOESM2_ESM.xlsx-8_ShScr_TMZ_Jensen_Enrichr-Unnamed_569
Caption: DMSO and shMfn1 TMZ cells, respectively, detected in three replicates per condition (Supplementary Dataset **S1**)  Supplementary Dataset S1
Genes (14): ASNS, ATP6V1D, ATP6V1H, CAB39, CDH2, CFL2, COPS4, DNM2, GNAI3, MYH10, NAA15, TFPI, TPM4, TPR

Column: 41598_2024_51427_MOESM2_ESM.xlsx-8_ShScr_TMZ_Jensen_Enrichr-Unnamed_570
Caption: DMSO and shMfn1 TMZ cells, respectively, detected in three replicates per condition (Supplementary Dataset **S1**)  Supplementary Dataset S1
Genes (13): CAPG, CFL1, CFL2, COPS3, COPS4, GNAI3, HSPD1, MYH10, PLXNA1, RCN1, SUGT1, TPM3, YARS1

Column: 41598_2024_51427_MOESM2_ESM.xlsx-8_ShScr_TMZ_Jensen_Enrichr-Unnamed_571
Caption: DMSO and shMfn1 TMZ cells, respectively, detected in three replicates per condition (Supplementary Dataset **S1**)  Supplementary Dataset S1
Genes (13): CAPG, COPS3, CST6, HSPA9, IGFBP4, IGFBP7, LAMP2, NSFL1C, RAN, RPS8, SFPQ, STRN3, YARS1

Column: 41598_2024_51427_MOESM2_ESM.xlsx-8_ShScr_TMZ_Jensen_Enrichr-Unnamed_572
Caption: DMSO and shMfn1 TMZ cells, respectively, detected in three replicates per condition (Supplementary Dataset **S1**)  Supplementary Dataset S1
Genes (12): COPS6, CST6, DCT, DNPEP, FDPS, GYG1, HSPA9, NAPG, NSFL1C, PLTP, RPS5, RPS8

Column: 41598_2024_51427_MOESM2_ESM.xlsx-8_ShScr_TMZ_Jensen_Enrichr-Unnamed_573
Caption: DMSO and shMfn1 TMZ cells, respectively, detected in three replicates per condition (Supplementary Dataset **S1**)  Supplementary Dataset S1
Genes (14): CAND1, COPS5, COPS6, EEF1D, FDPS, GNAI2, HSPA4, IFNAR2, MLKL, NAPG, RPS5, RPSA, TPD52, TRAPPC3

Column: 41598_2024_51427_MOESM2_ESM.xlsx-8_ShScr_TMZ_Jensen_Enrichr-Unnamed_574
Caption: DMSO and shMfn1 TMZ cells, respectively, detected in three replicates per condition (Supplementary Dataset **S1**)  Supplementary Dataset S1
Genes (13): ASNS, ATP6V1B2, COPS2, COPS5, CST3, GMDS, GNAI2, HSPA4, IDH2, MAP2K1, PGD, RAB2A, RPSA

Column: 41598_2024_51427_MOESM2_ESM.xlsx-8_ShScr_TMZ_Jensen_Enrichr-Unnamed_575
Caption: DMSO and shMfn1 TMZ cells, respectively, detected in three replicates per condition (Supplementary Dataset **S1**)  Supplementary Dataset S1
Genes (14): CBX3, COPS2, COPS4, CPE, CST3, IDH2, MAP2K1, MSN, NUCLEOLIN, OXCT1, PFDN2, PGD, PPP2CA, USP5

Column: 41598_2024_51427_MOESM2_ESM.xlsx-8_ShScr_TMZ_Jensen_Enrichr-Unnamed_576
Caption: DMSO and shMfn1 TMZ cells, respectively, detected in three replicates per condition (Supplementary Dataset **S1**)  Supplementary Dataset S1
Genes (14): COPS3, CPE, ERP29, GGH, MSN, NAA25, NONO, NT5C, NUCLEOLIN, OTUB1, PPP2CA, RPS7, RPS9, TPP2

Column: 41598_2024_51427_MOESM2_ESM.xlsx-8_ShScr_TMZ_Jensen_Enrichr-Unnamed_577
Caption: DMSO and shMfn1 TMZ cells, respectively, detected in three replicates per condition (Supplementary Dataset **S1**)  Supplementary Dataset S1
Genes (14): ADAM9, COPS8, EIF2S2, ERP29, GGH, IDH2, MAPK1, NSFL1C, NT5C, PDXK, PPP2CB, RPS7, RPS8, TPP2

Column: 41598_2024_51427_MOESM2_ESM.xlsx-8_ShScr_TMZ_Jensen_Enrichr-Unnamed_578
Caption: DMSO and shMfn1 TMZ cells, respectively, detected in three replicates per condition (Supplementary Dataset **S1**)  Supplementary Dataset S1
Genes (14): ADAM9, BPNT1, COPS6, COPS8, DCTN3, EIF2S1, EIF2S2, NES, PPP2CB, RPS6, SH3BGRL, SNRPE, TBCA, TPM4

Column: 41598_2024_51427_MOESM2_ESM.xlsx-8_ShScr_TMZ_Jensen_Enrichr-Unnamed_579
Caption: DMSO and shMfn1 TMZ cells, respectively, detected in three replicates per condition (Supplementary Dataset **S1**)  Supplementary Dataset S1
Genes (14): BUB3, COPS5, CREG1, EIF2S1, EIF2S2, EIF4G1, FKBP4, IGF2R, NES, PGD, SH3BGRL, SLC3A2, SNRPE, TPM3

Column: 41598_2024_51427_MOESM2_ESM.xlsx-8_ShScr_TMZ_Jensen_Enrichr-Unnamed_580
Caption: DMSO and shMfn1 TMZ cells, respectively, detected in three replicates per condition (Supplementary Dataset **S1**)  Supplementary Dataset S1
Genes (13): COPS2, CREG1, EIF4G1, FKBP4, HSPD1, IGF2R, IGFBP4, ILF2, MGAT5, PDLIM5, QDPR, RAB5C, WDR1

Column: 41598_2024_51427_MOESM2_ESM.xlsx-8_ShScr_TMZ_Jensen_Enrichr-Unnamed_581
Caption: DMSO and shMfn1 TMZ cells, respectively, detected in three replicates per condition (Supplementary Dataset **S1**)  Supplementary Dataset S1
Genes (13): CD151, CPE, GALNT2, GLO1, GPC1, GRHPR, ILF3, MCM7, MGAT5, QDPR, RPS8, STRN3, WDR1

Column: 41598_2024_51427_MOESM2_ESM.xlsx-8_ShScr_TMZ_Jensen_Enrichr-Unnamed_582
Caption: DMSO and shMfn1 TMZ cells, respectively, detected in three replicates per condition (Supplementary Dataset **S1**)  Supplementary Dataset S1
Genes (13): AK2, CCT8, DNPEP, GCLC, GPC1, GRHPR, MCM7, NUCLEOLIN, PTPN23, RAB5C, RPS5, SGTA, TPP2

Column: 41598_2024_51427_MOESM2_ESM.xlsx-8_ShScr_TMZ_Jensen_Enrichr-Unnamed_583
Caption: DMSO and shMfn1 TMZ cells, respectively, detected in three replicates per condition (Supplementary Dataset **S1**)  Supplementary Dataset S1
Genes (13): CAND1, CAPRIN1, CCT7, CCT8, COPS8, ERP29, GCLC, GLO1, LAMB1, PHB1, PTPN23, RPL7A, RPSA

Column: 41598_2024_51427_MOESM2_ESM.xlsx-8_ShScr_TMZ_Jensen_Enrichr-Unnamed_584
Caption: DMSO and shMfn1 TMZ cells, respectively, detected in three replicates per condition (Supplementary Dataset **S1**)  Supplementary Dataset S1
Genes (14): AEBP1, AK2, CAPRIN1, CCT5, CCT7, COL5A1, FKBP9, GNAS, NAP1L1, NES, OXCT1, PGD, PTBP1, RPL7A

Column: 41598_2024_51427_MOESM2_ESM.xlsx-8_ShScr_TMZ_Jensen_Enrichr-Unnamed_585
Caption: DMSO and shMfn1 TMZ cells, respectively, detected in three replicates per condition (Supplementary Dataset **S1**)  Supplementary Dataset S1
Genes (14): CCT4, CCT5, CYCS, EIF4G1, FKBP4, GNAS, KLC1, MAPK14, NAA25, NUCLEOLIN, PHB1, PTBP1, SCPEP1, UBA3

Column: 41598_2024_51427_MOESM2_ESM.xlsx-8_ShScr_TMZ_Jensen_Enrichr-Unnamed_586
Caption: DMSO and shMfn1 TMZ cells, respectively, detected in three replicates per condition (Supplementary Dataset **S1**)  Supplementary Dataset S1
Genes (14): AEBP1, CCT4, CYCS, DYNC1H1, ERP29, FKBP3, GNAS, MAPK1, PSAP, SCPEP1, SCRN1, SOD1, UBA1, WDR1

Column: 41598_2024_51427_MOESM2_ESM.xlsx-8_ShScr_TMZ_Jensen_Enrichr-Unnamed_587
Caption: DMSO and shMfn1 TMZ cells, respectively, detected in three replicates per condition (Supplementary Dataset **S1**)  Supplementary Dataset S1
Genes (14): ADAM9, AP1G1, BPNT1, CYCS, DYNC1H1, ESD, MAN2B1, MCM7, NAP1L4, NQO2, PSAP, RAB5C, SCRN1, UBA1

Column: 41598_2024_51427_MOESM2_ESM.xlsx-8_ShScr_TMZ_Jensen_Enrichr-Unnamed_588
Caption: DMSO and shMfn1 TMZ cells, respectively, detected in three replicates per condition (Supplementary Dataset **S1**)  Supplementary Dataset S1
Genes (14): ADAMTS1, AP1G1, BLMH, BUB3, CUL5, ESD, GLB1, MAN2B1, NQO2, PLXNA1, PTGES3, PTPN23, SNRPE, UBA1

Column: 41598_2024_51427_MOESM2_ESM.xlsx-8_ShScr_TMZ_Jensen_Enrichr-Unnamed_589
Caption: DMSO and shMfn1 TMZ cells, respectively, detected in three replicates per condition (Supplementary Dataset **S1**)  Supplementary Dataset S1
Genes (14): ADAMTS1, BLMH, FAH, FKBP4, GALM, GLO1, IGFBP7, MAN2B1, PDLIM5, PLXNA1, PTGES3, RNPEP, RPL7A, UBE2K

Column: 41598_2024_51427_MOESM2_ESM.xlsx-8_ShScr_TMZ_Jensen_Enrichr-Unnamed_590
Caption: DMSO and shMfn1 TMZ cells, respectively, detected in three replicates per condition (Supplementary Dataset **S1**)  Supplementary Dataset S1
Genes (14): AP1M1, BLMH, CD151, EFHD2, FAH, GALK2, IGFBP7, LAMB2, PPP1CA, PTBP1, RNPEP, UBE2K, UBR4, VIM

Column: 41598_2024_51427_MOESM2_ESM.xlsx-8_ShScr_TMZ_Jensen_Enrichr-Unnamed_591
Caption: DMSO and shMfn1 TMZ cells, respectively, detected in three replicates per condition (Supplementary Dataset **S1**)  Supplementary Dataset S1
Genes (14): COPE, CUL1, EFHD2, GALK2, GALNT2, M6PR, PLTP, PPP1CA, RAB11B, RAB5C, SAE1, SCPEP1, SUGT1, TNPO1

Column: 41598_2024_51427_MOESM2_ESM.xlsx-8_ShScr_TMZ_Jensen_Enrichr-Unnamed_592
Caption: DMSO and shMfn1 TMZ cells, respectively, detected in three replicates per condition (Supplementary Dataset **S1**)  Supplementary Dataset S1
Genes (14): AP1M1, COPE, FKBP1A, GLO1, MRI1, NEB, PRKG1, RAB11B, SCRN1, SGTA, SSBP1, TNPO1, UBE2K, UBE2M

Column: 41598_2024_51427_MOESM2_ESM.xlsx-8_ShScr_TMZ_Jensen_Enrichr-Unnamed_593
Caption: DMSO and shMfn1 TMZ cells, respectively, detected in three replicates per condition (Supplementary Dataset **S1**)  Supplementary Dataset S1
Genes (14): AK2, AP1G1, AXL, COPS4, FKBP1A, GALK1, GALK2, IDH3A, LAMB1, NEB, PHB1, PRKG1, SCLY, UBE2M

Column: 41598_2024_51427_MOESM2_ESM.xlsx-8_ShScr_TMZ_Jensen_Enrichr-Unnamed_594
Caption: DMSO and shMfn1 TMZ cells, respectively, detected in three replicates per condition (Supplementary Dataset **S1**)  Supplementary Dataset S1
Genes (13): ADAMTS1, ADSL, AXL, BAG6, COPE, COPS4, GALK1, IDH3A, MAPK14, MOB1A, NEDD4, PHB1, YWHAE

Column: 41598_2024_51427_MOESM2_ESM.xlsx-8_ShScr_TMZ_Jensen_Enrichr-Unnamed_595
Caption: DMSO and shMfn1 TMZ cells, respectively, detected in three replicates per condition (Supplementary Dataset **S1**)  Supplementary Dataset S1
Genes (13): ADSL, AEBP1, CAPZA1, COPS6, MOB1A, NEDD4, PDCD6IP, PRKCSH, RNPEP, SOD1, STIP1, UBE2M, YWHAE

Column: 41598_2024_51427_MOESM2_ESM.xlsx-8_ShScr_TMZ_Jensen_Enrichr-Unnamed_596
Caption: DMSO and shMfn1 TMZ cells, respectively, detected in three replicates per condition (Supplementary Dataset **S1**)  Supplementary Dataset S1
Genes (13): CAPZA1, COPS5, COPS6, EFHD2, KLC2, NAP1L4, PDCD6IP, PICALM, PRKCSH, PSAP, QPCT, RPL13A, YWHAB

Column: 41598_2024_51427_MOESM2_ESM.xlsx-8_ShScr_TMZ_Jensen_Enrichr-Unnamed_597
Caption: DMSO and shMfn1 TMZ cells, respectively, detected in three replicates per condition (Supplementary Dataset **S1**)  Supplementary Dataset S1
Genes (12): ALB, ESD, GALK1, GLB1, HNRNPA2B1, LAMC1, PSAP, QPCT, RANGAP1, RPL13A, TNPO1, YWHAB

Column: 41598_2024_51427_MOESM2_ESM.xlsx-8_ShScr_TMZ_Jensen_Enrichr-Unnamed_598
Caption: DMSO and shMfn1 TMZ cells, respectively, detected in three replicates per condition (Supplementary Dataset **S1**)  Supplementary Dataset S1
Genes (12): CAPZA2, CPE, ESD, GALM, HNRNPA2B1, LAMC1, LGALS3BP, PLXNA1, PRKG1, RANGAP1, REXO2, YBX1

Column: 41598_2024_51427_MOESM2_ESM.xlsx-8_ShScr_TMZ_Jensen_Enrichr-Unnamed_599
Caption: DMSO and shMfn1 TMZ cells, respectively, detected in three replicates per condition (Supplementary Dataset **S1**)  Supplementary Dataset S1
Genes (12): CAPZA2, CTNNB1, DNAJC3, ELAVL1, IDH3A, IGFBP7, PRKCSH, REXO2, SUGT1, TPP1, TPR, YBX1

Column: 41598_2024_51427_MOESM2_ESM.xlsx-8_ShScr_TMZ_Jensen_Enrichr-Unnamed_600
Caption: DMSO and shMfn1 TMZ cells, respectively, detected in three replicates per condition (Supplementary Dataset **S1**)  Supplementary Dataset S1
Genes (12): ACAA2, ADSL, COPS8, CTNNB1, DNAJC3, ELAVL1, LAMC1, LASP1, PKM, PLTP, PLXNA1, SSBP1

Column: 41598_2024_51427_MOESM2_ESM.xlsx-8_ShScr_TMZ_Jensen_Enrichr-Unnamed_601
Caption: DMSO and shMfn1 TMZ cells, respectively, detected in three replicates per condition (Supplementary Dataset **S1**)  Supplementary Dataset S1
Genes (13): ACAA2, AP1M1, CASP8, CD81, IGFBP7, LASP1, NES, NPEPL1, PDCD6IP, PKM, SCLY, WDR1, YBX1

Column: 41598_2024_51427_MOESM2_ESM.xlsx-8_ShScr_TMZ_Jensen_Enrichr-Unnamed_602
Caption: DMSO and shMfn1 TMZ cells, respectively, detected in three replicates per condition (Supplementary Dataset **S1**)  Supplementary Dataset S1
Genes (12): BRK1, CASP8, CD81, DNAJC7, ELAVL1, LRRFIP1, MPI, NEB, NPEPL1, PLTP, RPL13A, WDR1

Column: 41598_2024_51427_MOESM2_ESM.xlsx-8_ShScr_TMZ_Jensen_Enrichr-Unnamed_603
Caption: DMSO and shMfn1 TMZ cells, respectively, detected in three replicates per condition (Supplementary Dataset **S1**)  Supplementary Dataset S1
Genes (12): BRK1, COPS4, DNAJC7, LMNB1, LRRFIP1, MCM3, MPI, PEBP1, PTPN23, RANGAP1, TRAPPC3, YWHAG

Column: 41598_2024_51427_MOESM2_ESM.xlsx-8_ShScr_TMZ_Jensen_Enrichr-Unnamed_604
Caption: DMSO and shMfn1 TMZ cells, respectively, detected in three replicates per condition (Supplementary Dataset **S1**)  Supplementary Dataset S1
Genes (12): ASNS, COMT, CPZ, GLRX3, MCM3, MCM4, MOB1A, PEBP1, PTPN23, RBM3, REXO2, YWHAG

Column: 41598_2024_51427_MOESM2_ESM.xlsx-8_ShScr_TMZ_Jensen_Enrichr-Unnamed_605
Caption: DMSO and shMfn1 TMZ cells, respectively, detected in three replicates per condition (Supplementary Dataset **S1**)  Supplementary Dataset S1
Genes (12): ATP6AP1, CASP8, COMT, COPS4, COPS6, CPZ, DNAJC3, GLRX3, MCM4, MCM5, PVR, RPL7A

Column: 41598_2024_51427_MOESM2_ESM.xlsx-8_ShScr_TMZ_Jensen_Enrichr-Unnamed_606
Caption: DMSO and shMfn1 TMZ cells, respectively, detected in three replicates per condition (Supplementary Dataset **S1**)  Supplementary Dataset S1
Genes (12): ACTG1, ALB, ATP6AP1, ATP6AP2, CA6, COPS3, DNAJC9, MCM5, PKM, PTBP1, PVR, RPL7A

Column: 41598_2024_51427_MOESM2_ESM.xlsx-8_ShScr_TMZ_Jensen_Enrichr-Unnamed_607
Caption: DMSO and shMfn1 TMZ cells, respectively, detected in three replicates per condition (Supplementary Dataset **S1**)  Supplementary Dataset S1
Genes (12): ACTG1, ATP6AP2, CNDP2, CPE, CTPS1, DNAJC9, GUSB, MCM6, NPEPL1, NSFL1C, PTBP1, SCPEP1

Column: 41598_2024_51427_MOESM2_ESM.xlsx-8_ShScr_TMZ_Jensen_Enrichr-Unnamed_608
Caption: DMSO and shMfn1 TMZ cells, respectively, detected in three replicates per condition (Supplementary Dataset **S1**)  Supplementary Dataset S1
Genes (12): AKR7A2, CNDP2, COPS6, CTPS1, DNAJC7, GM2A, MCM6, RPS3A, SCPEP1, SMPDL3A, TPP1, YWHAG

Column: 41598_2024_51427_MOESM2_ESM.xlsx-8_ShScr_TMZ_Jensen_Enrichr-Unnamed_609
Caption: DMSO and shMfn1 TMZ cells, respectively, detected in three replicates per condition (Supplementary Dataset **S1**)  Supplementary Dataset S1
Genes (12): AKR7A2, AP1G1, COPS5, COPS8, GM2A, MCM2, MCM3, PLAU, PPP2R5D, RPS3A, SMPDL3A, YWHAH

Column: 41598_2024_51427_MOESM2_ESM.xlsx-8_ShScr_TMZ_Jensen_Enrichr-Unnamed_610
Caption: DMSO and shMfn1 TMZ cells, respectively, detected in three replicates per condition (Supplementary Dataset **S1**)  Supplementary Dataset S1
Genes (12): ADAMTS1, ALDH9A1, BASP1, COPS2, GLRX3, MCM2, MCM4, NES, OXSR1, PLAU, PPP2R5D, RNPEP

Column: 41598_2024_51427_MOESM2_ESM.xlsx-8_ShScr_TMZ_Jensen_Enrichr-Unnamed_611
Caption: DMSO and shMfn1 TMZ cells, respectively, detected in three replicates per condition (Supplementary Dataset **S1**)  Supplementary Dataset S1
Genes (12): ALDH9A1, ARHGDIA, ATP6AP1, BASP1, CKAP5, CPE, EMILIN1, MCM5, MTPN, OXSR1, RNPEP, WDR1

Column: 41598_2024_51427_MOESM2_ESM.xlsx-8_ShScr_TMZ_Jensen_Enrichr-Unnamed_612
Caption: DMSO and shMfn1 TMZ cells, respectively, detected in three replicates per condition (Supplementary Dataset **S1**)  Supplementary Dataset S1
Genes (12): ARHGDIA, BRK1, C1RL, CKAP5, DCXR, DNAJC9, DNM2, EMILIN1, MTPN, RAB1A, TNPO1, TPP2

Column: 41598_2024_51427_MOESM2_ESM.xlsx-8_ShScr_TMZ_Jensen_Enrichr-Unnamed_613
Caption: DMSO and shMfn1 TMZ cells, respectively, detected in three replicates per condition (Supplementary Dataset **S1**)  Supplementary Dataset S1
Genes (12): ARHGDIB, C1RL, CAD, COPS8, DNM2, MCM6, PDCD6IP, PTPN23, RAB1A, RAB1B, RCN1, TNPO1

Column: 41598_2024_51427_MOESM2_ESM.xlsx-8_ShScr_TMZ_Jensen_Enrichr-Unnamed_614
Caption: DMSO and shMfn1 TMZ cells, respectively, detected in three replicates per condition (Supplementary Dataset **S1**)  Supplementary Dataset S1
Genes (12): ARHGDIB, ATP6AP2, CAPN2, CPZ, NES, PDCD6IP, PDHB, RAB1B, RCN1, SFPQ, SMPDL3A, SORD

Column: 41598_2024_51427_MOESM2_ESM.xlsx-8_ShScr_TMZ_Jensen_Enrichr-Unnamed_615
Caption: DMSO and shMfn1 TMZ cells, respectively, detected in three replicates per condition (Supplementary Dataset **S1**)  Supplementary Dataset S1
Genes (12): CAPN2, COTL1, CTPS1, DNAJC3, EEF1D, EIF4G1, MCM2, PDHB, RPL7A, SELENBP1, SFPQ, SORD

Column: 41598_2024_51427_MOESM2_ESM.xlsx-8_ShScr_TMZ_Jensen_Enrichr-Unnamed_616
Caption: DMSO and shMfn1 TMZ cells, respectively, detected in three replicates per condition (Supplementary Dataset **S1**)  Supplementary Dataset S1
Genes (12): ALDH9A1, COTL1, DNAJC3, EEF1D, MYH9, PKM, PTBP1, PUF60, RPS3A, SELENBP1, SIRPA, WDR1

Column: 41598_2024_51427_MOESM2_ESM.xlsx-8_ShScr_TMZ_Jensen_Enrichr-Unnamed_617
Caption: DMSO and shMfn1 TMZ cells, respectively, detected in three replicates per condition (Supplementary Dataset **S1**)  Supplementary Dataset S1
Genes (12): ACTBL2, MCM7, MTPN, MYH9, OSTF1, PFDN2, PKM, PPP2R5D, PUF60, RBBP4, SCPEP1, SIRPA

Column: 41598_2024_51427_MOESM2_ESM.xlsx-8_ShScr_TMZ_Jensen_Enrichr-Unnamed_618
Caption: DMSO and shMfn1 TMZ cells, respectively, detected in three replicates per condition (Supplementary Dataset **S1**)  Supplementary Dataset S1
Genes (12): ACTBL2, CKAP5, DNAJC7, GM2A, OSTF1, PDIA3, PFDN2, PTPN23, RAB1A, RBBP4, RBBP7, THOP1

Column: 41598_2024_51427_MOESM2_ESM.xlsx-8_ShScr_TMZ_Jensen_Enrichr-Unnamed_619
Caption: DMSO and shMfn1 TMZ cells, respectively, detected in three replicates per condition (Supplementary Dataset **S1**)  Supplementary Dataset S1
Genes (12): ADAMTS1, DNAJC7, DNM2, NSF, OTUB1, PDIA3, RAB1B, RBBP7, RPL7A, SMPDL3A, THOP1, WASF2

Column: 41598_2024_51427_MOESM2_ESM.xlsx-8_ShScr_TMZ_Jensen_Enrichr-Unnamed_620
Caption: DMSO and shMfn1 TMZ cells, respectively, detected in three replicates per condition (Supplementary Dataset **S1**)  Supplementary Dataset S1
Genes (12): APLP2, CRK, DNAJC9, NSF, OTUB1, PDHB, PLEC, PTBP1, RCN1, RNPEP, TXNRD1, WASF2

Column: 41598_2024_51427_MOESM2_ESM.xlsx-8_ShScr_TMZ_Jensen_Enrichr-Unnamed_621
Caption: DMSO and shMfn1 TMZ cells, respectively, detected in three replicates per condition (Supplementary Dataset **S1**)  Supplementary Dataset S1
Genes (12): ADRM1, ALDH9A1, ANXA11, APLP2, EMILIN1, PLEC, SCPEP1, SELENBP1, SFPQ, SMPDL3A, TXNRD1, USP14

Column: 41598_2024_51427_MOESM2_ESM.xlsx-8_ShScr_TMZ_Jensen_Enrichr-Unnamed_622
Caption: DMSO and shMfn1 TMZ cells, respectively, detected in three replicates per condition (Supplementary Dataset **S1**)  Supplementary Dataset S1
Genes (12): ADRM1, ANXA11, CRK, DCT, EPDR1, MTPN, PDXK, PTPN11, PUF60, SCRN1, TNPO1, USP14

Column: 41598_2024_51427_MOESM2_ESM.xlsx-8_ShScr_TMZ_Jensen_Enrichr-Unnamed_623
Caption: DMSO and shMfn1 TMZ cells, respectively, detected in three replicates per condition (Supplementary Dataset **S1**)  Supplementary Dataset S1
Genes (12): ALDH9A1, AP1G1, ASS1, DCTN2, EEF1D, EPDR1, PCOLCE, PDCD6IP, PDXK, PTPN11, RAB1A, RBBP4

Column: 41598_2024_51427_MOESM2_ESM.xlsx-8_ShScr_TMZ_Jensen_Enrichr-Unnamed_624
Caption: DMSO and shMfn1 TMZ cells, respectively, detected in three replicates per condition (Supplementary Dataset **S1**)  Supplementary Dataset S1
Genes (12): ADAMTS1, ASS1, ATP1B3, ATP6V1B2, DCTN2, DNAJA1, MTPN, MVP, PCOLCE, RAB1B, RBBP7, SORD

Column: 41598_2024_51427_MOESM2_ESM.xlsx-8_ShScr_TMZ_Jensen_Enrichr-Unnamed_625
Caption: DMSO and shMfn1 TMZ cells, respectively, detected in three replicates per condition (Supplementary Dataset **S1**)  Supplementary Dataset S1
Genes (12): ATP1B3, DNAJA1, DNAJC3, LAMA4, MVP, MYH9, PFKL, RAB1A, RNPEP, SDHB, VPS4B, WASF2

Column: 41598_2024_51427_MOESM2_ESM.xlsx-8_ShScr_TMZ_Jensen_Enrichr-Unnamed_626
Caption: DMSO and shMfn1 TMZ cells, respectively, detected in three replicates per condition (Supplementary Dataset **S1**)  Supplementary Dataset S1
Genes (12): EFHD2, LAMA4, MARCKS, PDIA6, PFDN2, PFKL, PKM, RAB1B, RAP1GDS1, SDHB, TXNRD1, TYRP1

Column: 41598_2024_51427_MOESM2_ESM.xlsx-8_ShScr_TMZ_Jensen_Enrichr-Unnamed_627
Caption: DMSO and shMfn1 TMZ cells, respectively, detected in three replicates per condition (Supplementary Dataset **S1**)  Supplementary Dataset S1
Genes (12): ACTBL2, ADRM1, ATP5MF, DCTN3, MARCKS, OTUB1, PDHB, PDIA6, RAP1GDS1, TNPO1, VAPA, VPS4B

Column: 41598_2024_51427_MOESM2_ESM.xlsx-8_ShScr_TMZ_Jensen_Enrichr-Unnamed_628
Caption: DMSO and shMfn1 TMZ cells, respectively, detected in three replicates per condition (Supplementary Dataset **S1**)  Supplementary Dataset S1
Genes (12): ATP5MF, CRMP1, DCTN3, DNAJC7, PDHB, PLEC, PRKG1, PSAT1, PTPN11, SELENBP1, TUFM, VAPA

Column: 41598_2024_51427_MOESM2_ESM.xlsx-8_ShScr_TMZ_Jensen_Enrichr-Unnamed_629
Caption: DMSO and shMfn1 TMZ cells, respectively, detected in three replicates per condition (Supplementary Dataset **S1**)  Supplementary Dataset S1
Genes (12): ASS1, CRMP1, DNAJC9, EEF1A1, IMPDH2, PDXK, PSAT1, SELENBP1, SLC3A2, TNPO3, TUFM, UGGT1

Column: 41598_2024_51427_MOESM2_ESM.xlsx-8_ShScr_TMZ_Jensen_Enrichr-Unnamed_630
Caption: DMSO and shMfn1 TMZ cells, respectively, detected in three replicates per condition (Supplementary Dataset **S1**)  Supplementary Dataset S1
Genes (12): DCTN2, DNAJA1, EEF1A1, GLOD4, IDH3A, IMPDH2, PLA2G15, SLC3A2, SMPDL3A, TFPI, UGGT1, WASF2

Column: 41598_2024_51427_MOESM2_ESM.xlsx-8_ShScr_TMZ_Jensen_Enrichr-Unnamed_631
Caption: DMSO and shMfn1 TMZ cells, respectively, detected in three replicates per condition (Supplementary Dataset **S1**)  Supplementary Dataset S1
Genes (12): ADSL, CRK, DCTN3, DNAJA2, GLOD4, HSPD1, PFKL, PLA2G15, PROCR, TFPI, TXNRD1, WASF2

Column: 41598_2024_51427_MOESM2_ESM.xlsx-8_ShScr_TMZ_Jensen_Enrichr-Unnamed_632
Caption: DMSO and shMfn1 TMZ cells, respectively, detected in three replicates per condition (Supplementary Dataset **S1**)  Supplementary Dataset S1
Genes (12): ALDH9A1, ANGPT2, DNAJA2, HGS, HSPD1, MARCKS, PDCD6IP, PFKM, PROCR, SEMA4C, SLC3A2, STRN3

Column: 41598_2024_51427_MOESM2_ESM.xlsx-8_ShScr_TMZ_Jensen_Enrichr-Unnamed_633
Caption: DMSO and shMfn1 TMZ cells, respectively, detected in three replicates per condition (Supplementary Dataset **S1**)  Supplementary Dataset S1
Genes (12): DNPEP, GPD1, HGS, MTPN, PFKM, RPL13A, RPL35A, SEMA4B, STRN3, TFPI, TPT1, VAPA

Column: 41598_2024_51427_MOESM2_ESM.xlsx-8_ShScr_TMZ_Jensen_Enrichr-Unnamed_634
Caption: DMSO and shMfn1 TMZ cells, respectively, detected in three replicates per condition (Supplementary Dataset **S1**)  Supplementary Dataset S1
Genes (12): ASS1, DNPEP, GPD1, HSPD1, OXCT1, PFKP, PSAT1, RAB1A, RANGAP1, TPT1, TXNRD1, UBE2V2

Column: 41598_2024_51427_MOESM2_ESM.xlsx-8_ShScr_TMZ_Jensen_Enrichr-Unnamed_635
Caption: DMSO and shMfn1 TMZ cells, respectively, detected in three replicates per condition (Supplementary Dataset **S1**)  Supplementary Dataset S1
Genes (12): APP, FAM120A, IMPDH2, MYADM, OXCT1, PFKP, RAB10, RAB1B, REXO2, SEMA4C, STRN3, UBE2V2

Column: 41598_2024_51427_MOESM2_ESM.xlsx-8_ShScr_TMZ_Jensen_Enrichr-Unnamed_636
Caption: DMSO and shMfn1 TMZ cells, respectively, detected in three replicates per condition (Supplementary Dataset **S1**)  Supplementary Dataset S1
Genes (12): APP, CMAS, CMPK1, DNAJA1, DNAJC3, DNPEP, FAM120A, GLOD4, MYADM, NAA25, RPL35A, VPS4B

Column: 41598_2024_51427_MOESM2_ESM.xlsx-8_ShScr_TMZ_Jensen_Enrichr-Unnamed_637
Caption: DMSO and shMfn1 TMZ cells, respectively, detected in three replicates per condition (Supplementary Dataset **S1**)  Supplementary Dataset S1
Genes (12): ASS1, CAND1, CMAS, CMPK1, DNAJA2, NAA25, PDHB, PDLIM5, PFKL, PKM, PLAA, SPARC

Column: 41598_2024_51427_MOESM2_ESM.xlsx-8_ShScr_TMZ_Jensen_Enrichr-Unnamed_638
Caption: DMSO and shMfn1 TMZ cells, respectively, detected in three replicates per condition (Supplementary Dataset **S1**)  Supplementary Dataset S1
Genes (12): CHMP4B, GMDS, MARCKS, NPEPL1, PDLIM5, PFKM, PLAA, RAB10, RPS14, RRM2, SELENBP1, SPARC

Column: 41598_2024_51427_MOESM2_ESM.xlsx-8_ShScr_TMZ_Jensen_Enrichr-Unnamed_639
Caption: DMSO and shMfn1 TMZ cells, respectively, detected in three replicates per condition (Supplementary Dataset **S1**)  Supplementary Dataset S1
Genes (12): CHMP4B, DNAJA1, DNAJC7, LAMB2, OXCT1, PPIB, RAB14, RPL18A, RPS14, RRM2, TPT1, UGGT1

Column: 41598_2024_51427_MOESM2_ESM.xlsx-8_ShScr_TMZ_Jensen_Enrichr-Unnamed_640
Caption: DMSO and shMfn1 TMZ cells, respectively, detected in three replicates per condition (Supplementary Dataset **S1**)  Supplementary Dataset S1
Genes (12): GALNT2, LAMB2, MCM3, NAA25, PFKL, PFKP, PPIA, PPIB, PPP2R1B, PSAT1, RPL18A, WASF2

Column: 41598_2024_51427_MOESM2_ESM.xlsx-8_ShScr_TMZ_Jensen_Enrichr-Unnamed_641
Caption: DMSO and shMfn1 TMZ cells, respectively, detected in three replicates per condition (Supplementary Dataset **S1**)  Supplementary Dataset S1
Genes (12): ANGPT2, APP, GALNT2, IMPDH2, LAMB1, MAPK1, MARCKS, MCM4, PPIA, PPP2R1A, PPP2R1B, VCL

Column: 41598_2024_51427_MOESM2_ESM.xlsx-8_ShScr_TMZ_Jensen_Enrichr-Unnamed_642
Caption: DMSO and shMfn1 TMZ cells, respectively, detected in three replicates per condition (Supplementary Dataset **S1**)  Supplementary Dataset S1
Genes (12): BPNT1, CMAS, FTH1, GLOD4, LAMB1, MCM5, PPIC, PPP2R1A, RAB14, SEMA4B, SOD1, VCL

Column: 41598_2024_51427_MOESM2_ESM.xlsx-8_ShScr_TMZ_Jensen_Enrichr-Unnamed_643
Caption: DMSO and shMfn1 TMZ cells, respectively, detected in three replicates per condition (Supplementary Dataset **S1**)  Supplementary Dataset S1
Genes (12): ATP6V1A, BUB3, DNAJA2, DNAJC9, FTH1, GALNS, MAGOH, PPIC, PSAT1, SOD1, SPARC, TXNRD1

Column: 41598_2024_51427_MOESM2_ESM.xlsx-8_ShScr_TMZ_Jensen_Enrichr-Unnamed_644
Caption: DMSO and shMfn1 TMZ cells, respectively, detected in three replicates per condition (Supplementary Dataset **S1**)  Supplementary Dataset S1
Genes (12): ATP6V1A, GALNS, IMPDH2, LONP1, MAGOH, MCM6, PDLIM5, PFKM, RPS14, RTN3, SEMA4C, XPNPEP1

Column: 41598_2024_51427_MOESM2_ESM.xlsx-8_ShScr_TMZ_Jensen_Enrichr-Unnamed_645
Caption: DMSO and shMfn1 TMZ cells, respectively, detected in three replicates per condition (Supplementary Dataset **S1**)  Supplementary Dataset S1
Genes (12): ARFIP1, GLB1, GLOD4, LAMB2, LONP1, RPL18A, RPL35A, RTN3, SMPDL3A, TPT1, VCP, XPNPEP1

Column: 41598_2024_51427_MOESM2_ESM.xlsx-8_ShScr_TMZ_Jensen_Enrichr-Unnamed_646
Caption: DMSO and shMfn1 TMZ cells, respectively, detected in three replicates per condition (Supplementary Dataset **S1**)  Supplementary Dataset S1
Genes (12): ARFIP1, ASS1, DDX5, DNAJA2, GALNT2, GLB1, MCM2, NAA15, PFKP, PPP2R1B, UBAP2L, VCP

Column: 41598_2024_51427_MOESM2_ESM.xlsx-8_ShScr_TMZ_Jensen_Enrichr-Unnamed_647
Caption: DMSO and shMfn1 TMZ cells, respectively, detected in three replicates per condition (Supplementary Dataset **S1**)  Supplementary Dataset S1
Genes (12): ALDH9A1, DDX5, DENR, IFITM3, NAA15, PFKM, PPP2R1A, PSMD12, RAB10, SGTA, SUGT1, UBAP2L

Column: 41598_2024_51427_MOESM2_ESM.xlsx-8_ShScr_TMZ_Jensen_Enrichr-Unnamed_648
Caption: DMSO and shMfn1 TMZ cells, respectively, detected in three replicates per condition (Supplementary Dataset **S1**)  Supplementary Dataset S1
Genes (12): APP, COPA, DENR, DNAJA1, FTH1, LAMB1, MTPN, PSMD12, RPS11, SSBP1, SUGT1, TPT1

Column: 41598_2024_51427_MOESM2_ESM.xlsx-8_ShScr_TMZ_Jensen_Enrichr-Unnamed_649
Caption: DMSO and shMfn1 TMZ cells, respectively, detected in three replicates per condition (Supplementary Dataset **S1**)  Supplementary Dataset S1
Genes (12): COPA, MAGOH, NAP1L1, PFKL, PFKP, RAB1A, RPS11, SCLY, SEPHS1, SPARC, SSBP1, TSG101

Column: 41598_2024_51427_MOESM2_ESM.xlsx-8_ShScr_TMZ_Jensen_Enrichr-Unnamed_650
Caption: DMSO and shMfn1 TMZ cells, respectively, detected in three replicates per condition (Supplementary Dataset **S1**)  Supplementary Dataset S1
Genes (12): ABCE1, B2M, IFITM3, LONP1, MAPK14, MARCKS, PITPNA, PSMD11, RAB1B, SCLY, SEPHS1, TSG101

Column: 41598_2024_51427_MOESM2_ESM.xlsx-8_ShScr_TMZ_Jensen_Enrichr-Unnamed_651
Caption: DMSO and shMfn1 TMZ cells, respectively, detected in three replicates per condition (Supplementary Dataset **S1**)  Supplementary Dataset S1
Genes (11): ABCE1, APP, ARFIP1, B2M, NDRG3, PSMD11, RAB14, RPS10, RPS14, SOD1, TYRP1

Column: 41598_2024_51427_MOESM2_ESM.xlsx-8_ShScr_TMZ_Jensen_Enrichr-Unnamed_652
Caption: DMSO and shMfn1 TMZ cells, respectively, detected in three replicates per condition (Supplementary Dataset **S1**)  Supplementary Dataset S1
Genes (10): NAP1L4, NDRG3, PDHB, PSAT1, PSMD14, RPS10, RPS17, SKP1, SPARC, UBAP2L

Column: 41598_2024_51427_MOESM2_ESM.xlsx-8_ShScr_TMZ_Jensen_Enrichr-Unnamed_653
Caption: DMSO and shMfn1 TMZ cells, respectively, detected in three replicates per condition (Supplementary Dataset **S1**)  Supplementary Dataset S1
Genes (10): BROX, DENR, GLB1, IMPDH2, PITPNA, PSMD13, PSMD14, RPS16, SELENBP1, SKP1

Column: 41598_2024_51427_MOESM2_ESM.xlsx-8_ShScr_TMZ_Jensen_Enrichr-Unnamed_654
Caption: DMSO and shMfn1 TMZ cells, respectively, detected in three replicates per condition (Supplementary Dataset **S1**)  Supplementary Dataset S1
Genes (10): BROX, FBLN1, GALM, GLOD4, KRT8, PNP, PSMD13, PUF60, RPS11, RPS14
